Paper: PMC6000004
Source: Rummagene, which extracts columns of genes from supplementary tables. Genes are given as human symbols even where the study used another organism, and not in the table's order.

Column: zgfazz-18-3-123.nxml--Gene_symbol
Caption: 显示从扩增曲线可见所有样品均已进入平台期，说明反应条件设定准确（图 5）。CD133阳性细胞和CD133阴性细胞的基因表达有显著差异。84个转移基因中，差异达两倍或以上的有19个，其中差异＞2倍、≤3倍的基因有14个，差异＞3倍、≤4倍的基因有3个，差异＞4倍、≤5倍的基因有1个，差异＞5倍的基因有1个（**表 3**  CD133+与CD133-细胞的肿瘤转移相关差异基因Differentially expressed metastasis-related genes between CD133+ and CD133- cellsCD82MMP2IL-1BMYCVEGFAHTATIP2TP53ITGB3FGFR4APCMETCTBP1CDH1NF2EWSR1HGFCDH11CXCR4NME1
Genes (19): APC CD82 CDH1 CDH11 CTBP1 CXCR4 EWSR1 FGFR4 HGF HTATIP2 IL1B ITGB3 MET MMP2 MYC NF2 NME1 TP53 VEGFA
